Paper: PMC8134553
Gene lists read by software from the paper's tables and supplementary files (Rummagene). Names were converted to human gene symbols, whatever the organism studied; row order is not kept.

Column: 41386_2021_Article_1002.nxml--Gene
Caption: Material 2 Table 5. Genes with an FDR < 0.05 are presented in Table **1**  Genes with differential expression correlated to treatment responseBaseline and week 8PROK2SOCS3GCAGALNT14UBE2J1GNG10FRAT2ADKPSG4
Genes (9): ADK FRAT2 GALNT14 GCA GNG10 PROK2 PSG4 SOCS3 UBE2J1
